Source: Rummagene, which extracts columns of genes from supplementary tables. Genes are given as human symbols even where the study used another organism, and not in the table's order.

Genes (64): AKT1 ALK APC ARID1A ATM AURKA BRCA2 CBL CCNE1 CREBBP CTNNB1 DAXX DICER1 DIS3 DNMT3A DNMT3B EP300 EPHA6 EPHA7 EPHB1 ERBB3 ERBB4 ETV6 FAS FBXW7 FGFR1 GATA3 GRIN2A IGF1R JAK1 KDM6A KIT KMT2A KMT2C KMT2D KRAS MET MITF MSH2 MYC NCOA2 NF1 NOTCH1 NOTCH2 NOTCH3 PBRM1 PIK3CA PIK3CB PIK3CD PIK3R1 PTEN PTPN11 RB1 RET RPTOR RUNX1 SPOP TBK1 TGFBR2 TNFAIP3 TP53 TP63 TSC1 WT1
Column: NIHMS752475-supplement-3.xlsx-Supplementary_Table_3-Unnamed_6
Caption: supplementary Figure 1. Of the 26 putative somatic mutations selected, 24 were successfully validated (**Supplementary Table 3**)

Genes (229): ABL1 ABL2 AKT1 AKT2 AKT3 ALK ALOX12B AMER1 APC AR ARAF ARHGAP26 ARID1A ASXL1 ATM ATRX AURKA BAP1 BCL2L1 BCL6 BIRC2 BRAF BRCA1 BRCA2 CARD11 CBL CBLB CCND1 CCNE1 CD79B CDC42EP2 CDC73 CDH1 CDK4 CDK6 CDK8 CDKN2A CDKN2B CDKN2C CEBPA CHEK1 CHEK2 CREBBP CRKL CRLF2 CSF1R CTNNB1 CYLD DAXX DDR2 DICER1 DIS3 DNMT1 DNMT3A DNMT3B EGFR EIF4EBP1 EP300 EPHA3 EPHA5 EPHA6 EPHA7 EPHA8 EPHB1 EPHB4 EPHB6 ERBB2 ERBB3 ERBB4 ERG ESR1 ETV1 ETV6 EZH2 FAS FBXW7 FGFR1 FGFR2 FGFR3 FGFR4 FH FLCN FLT1 FLT3 FOXL2 GATA1 GATA2 GATA3 GNA11 GNAQ GNAS GOLPH3 GRIN2A GSK3B HDAC2 HIF1A HMGA2 HNF1A HRAS HSP90AA1 IDH1 IDH2 IGF1R IGFBP7 IKBKE IKZF1 INSR IRS1 IRS2 JAK1 JAK2 JAK3 JUN KDM5C KDM6A KDR KEAP1 KIT KLF6 KMT2A KMT2C KMT2D KRAS LDHA LGR6 MAGI2 MAP2K1 MAP2K2 MAP2K4 MAP3K8 MCL1 MDM2 MDM4 MEN1 MET MITF MLH1 MLST8 MPL MSH2 MSH6 MTOR MYB MYC MYCL MYCN NCOA2 NF1 NF2 NFE2L2 NFKB1 NFKB2 NKX2-1 NOTCH1 NOTCH2 NOTCH3 NOTCH4 NPM1 NRAS NTRK1 NTRK2 NTRK3 PAK5 PARP1 PAX5 PBRM1 PDGFRA PDGFRB PHOX2B PIK3C2G PIK3CA PIK3CB PIK3CD PIK3CG PIK3R1 PIK3R2 PIK3R3 PKM PLK2 PNRC1 PREX2 PRKAR1A PRKCI PRKN PTCH1 PTEN PTPN11 PTPRD PTPRS RAF1 RARA RB1 REL RET RICTOR RPTOR RUNX1 SDHB SETD2 SHQ1 SMAD4 SMARCA4 SMARCB1 SMO SOCS1 SOX2 SPOP SRC STK11 SUFU TBK1 TEK TENT5C TERT TET1 TET2 TGFBR2 TMPRSS2 TNFAIP3 TOP1 TP53 TP63 TSC1 TSC2 TSHR VHL WT1 YAP1 YES1
Column: NIHMS752475-supplement-1.xlsx-Supplementary_Table_1-Supplementary_Table_1_List_of_229_targeted_genes
Caption: exons of most common cancer-related genes (229 genes at the time of this study; **supplemental table 1**)

Paper: PMC4848211
